Gene lists read by software from the paper's tables and supplementary files (Rummagene). Names were converted to human gene symbols, whatever the organism studied; row order is not kept.

Genes (7): HDAC9 HDAC7 HDAC2 HDAC5 HDAC10 HDAC3 HDAC8
Column: 12864_2019_Article_5973.nxml--Unnamed_0
Caption: respiratory, reproductive, and skeletal systems, with an additional designation for embryonic expression. In Table **2**  Tissue and system specificity of histone deacetylases. Reported data is from cited references [5, 17, 45–47]. Predicted data is based on enrichment of TFBS trimers in the analysis described in the main text. Following TF groupings in Genomatix, non-exclusive refers to the presence of TFs that are active in most tissues, and preferential refers to TFs that are more highly expressed in these systems than in others. Dark bullet points denote predicted activity, outline bullet points denote a predicted lack of activity in these systemsClass IHDAC2HDAC3HDAC8Class IIAHDAC5HDAC7HDAC9Class IIBHDAC10Class IV

Paper: PMC6660948
